Paper: PMC9164313
Gene lists read by software from the paper's tables and supplementary files (Rummagene). Names were converted to human gene symbols, whatever the organism studied; row order is not kept.

Column: v1.xml-Table_2-Unnamed_0
Genes (21): FLNA, PLN, SCN4A, KCNJ2, KCNE1, TTN, SCN1A, SCN5A, CAV3, GABRG2, DYRK1A, PDHA1, TCF4, FLNC, GABRB3, TNNI3, SCN8A, CACNA1A, DEPDC5, MYBPC3, BRPF1
